Paper: PMC6301339
Gene lists read by software from the paper's tables and supplementary files (Rummagene). Names were converted to human gene symbols, whatever the organism studied; row order is not kept.

Column: bay129.nxml--Unnamed_0; bay129.nxml--Unnamed_4
Caption: or modified by the curators compared to 49% of the terms proposed for LRRK2 (**Table 6**)  Precision analysis for BP (A) and D (B) axesLYNSYKZAP70PIM1FYNRIPK2IRAK4CDK2LRRK2SGK1STK11CSK
Genes (12): PIM1, ZAP70, FYN, SGK1, SYK, STK11, RIPK2, CSK, LYN, IRAK4, CDK2, LRRK2
